Paper: PMC10238039
Source: Rummagene, which extracts columns of genes from supplementary tables. Genes are given as human symbols even where the study used another organism, and not in the table's order.

Column: medi-102-e33934.nxml--id
Caption: factors by univariate Cox regression analysis and found 9 genes, including histone deacetylase 4, E2F**1**  Univariate Cox regression analysis of senescence-related differentially expressed genesHDAC4E2F1AAK1SNAI1MAP3K6PLA2R1SORBS2UBTD1ID4
Genes (9): E2F1, PLA2R1, AAK1, UBTD1, HDAC4, MAP3K6, SORBS2, ID4, SNAI1
